Paper: PMC12037550
Source: Rummagene, which extracts columns of genes from supplementary tables. Genes are given as human symbols even where the study used another organism, and not in the table's order.

Column: fnbeh-19-1570951.nxml-Table_1-Target_gene
Genes (7): SLC6A3, OPRM1, GAPDH, OPRK1, DRD1, DRD2, DRD3
